Paper: PMC11603793
Source: Rummagene, which extracts columns of genes from supplementary tables. Genes are given as human symbols even where the study used another organism, and not in the table's order.

Column: 12964_2024_1953_MOESM1_ESM.pdf-25-PTGS2
Genes (29): BDKRB1, BDKRB2, CCL2, CH25H, COL8A1, CPT1C, CXCL6, ELF3, EPPIN, EVPL, FKBP2, GLIS3, IFIT1, IL32, IL7R, LAMP3, MMP13, MX2, NEURL3, OAS3, PRC1, RSAD2, SOD2, TCIM, TMPRSS2, TNF, TNFAIP3, XAF1, ZC3H12A

Column: 12964_2024_1953_MOESM1_ESM.pdf-26-EPSTI1
Genes (32): ABCA1, ABCG1, ACVR1C, ARHGAP40, ATP10A, C1S, CCR7, CFB, CLDN1, CLDN18, CLEC20A, EBI3, HAUS7, HELZ2, IFI44, IFIH1, IFITM1, IL1B, IRF7, ISG15, ITGAM, KCNQ1, LASP1NB, LCN2, NOTUM, PRH2, RGS16, SAMD9L, SLC16A6, SPDYE12, SPN, USHBP1

Column: 12964_2024_1953_MOESM1_ESM.pdf-27-IFIT3
Genes (32): AIPL1, ALPK3, C1QTNF1, C1orf74, CD7, CEACAM1, CEMIP, CMPK2, COXFA4L3, FEZ1, FXYD1, HERC6, IKBKE, INSC, IRAK2, IRF9, LAMC2, LIF, MSC, NECTIN4, NFKBIA, NPR1, PCDHB6, PCDHGA11, PDZD2, PKNOX2, SLC35G6, TNC, TRIM22, USP18, WNT10B, ZNF750

Column: 12964_2024_1953_MOESM1_ESM.pdf-28-FAM167A
Genes (31): C1R, CAMK1G, CCDC71L, CECR2, CPEB2, DHX58, DIABLO, DTX3L, FLT1, GP1BA, GPRC5B, GRIN2A, IER3, NCF2, NCF4, NCOA7, NLRP9, PLIN1, PLSCR1, POU3F3, PRH1, REC8, SERPINE2, SLC39A14, SLC43A2, SP110, ST8SIA5, STAT1, SUSD6, TNFAIP2, USP43

Column: 12964_2024_1953_MOESM1_ESM.pdf-29-PARP14
Genes (30): ADAR, AMOTL2, ARHGEF4, ARL17B, BCL3, DLL4, EFNA1, GNGT1, IFI35, INHBA, ITGB1BP2, LAP3, MAP3K8, MERTK, NFE2L3, NKD1, OLFM2, PARP9, PLA2G4A, PPARGC1B, RFTN1, SAMHD1, SDC4, SERPINB8, SIK1, SORBS1, SP100, STAT2, TNFSF15, WWC1

Column: 12964_2024_1953_MOESM1_ESM.pdf-30-KCNN3
Genes (35): ACO1, AFAP1, AKR1B1, B4GALT1, BST2, BTC, CNTNAP1, CORO2A, CYTH1, DNER, DNHD1, DUSP10, F3, FYB1, G0S2, GNAO1, H3-7, HLA-F, IFITM3, IL11, KRTCAP2, LRP4, MAP2K3, MRAP, MSH5, PARP12, PI3, PIK3CD, PLAU, POU2F2, RTP4, SLC2A6, TFPI2, TRIM25, TRIM56

Column: 12964_2024_1953_MOESM1_ESM.pdf-31-PODXL
Genes (33): ABTB2, ADPRHL1, AGRN, CDH3, COL16A1, COL4A1, CSNK1E, CTSC, DACT3, DYNLRB1, FASN, HCN3, LDAF1, MARCHF3, MAST3, MT2A, PID1, PLD1, PRUNE2, PTGES, PTX3, SAMD4A, SHISA5, SLC24A3, SPATA2, SPON2, SREBF1, TCEANC, TFAP2C, THEMIS2, TNFSF10, ZNF469, ZNFX1

Column: 12964_2024_1953_MOESM1_ESM.pdf-32-ZSWIM4
Genes (33): ABL1, ANKRD18A, ATG16L2, BCL2, C14orf132, CDH2, CELSR3, CFLAR, CMTR1, CNNM4, CSF1, DNAH17, ENGASE, FCRLA, FOXC1, ITGB3, MAFK, PIEZO1, PUS10, RNF145, RPIA, SMAD3, SMOC1, STK36, TAP2, TDRD7, TFAP4, TLN2, TPCN2, TRAF3, TRIM8, URB1, ZNF17

Column: 12964_2024_1953_MOESM1_ESM.pdf-33-CCR10
Genes (38): ADAM19, ALG14, BCL2L2, CCDC9B, CDK20, CELSR2, CLCF1, COL5A1, COL8A2, CSGALNACT1, DCST1, EHD4, GMEB1, GTPBP2, IKBKB, IL4R, LACTB, MAFG, MGAT3, MLLT6, NFKBIB, PALD1, PDCD5, PFKFB3, POLR1G, RASA3, RSKR, SAFB2, SETDB1, SLC67A2, STAT3, TAP1, TGIF1, TRIM21, TSPAN14, VAV2, WHAMM, ZZEF1

Column: 12964_2024_1953_MOESM1_ESM.pdf-34-LAMC1
Genes (38): ACIN1, AEN, BAHCC1, COL4A6, CTTN, DDX39B, DENND3, DENND4B, DHX38, DUSP4, EFHD2, ETS2, FSAF1, GNA12, HAPLN3, HNRNPL, IBA57, KLHL26, MCAM, MYD88, NBPF11, NCSTN, NTN1, PDCD11, PPIF, RMDN3, RNF227, RUBCN, SEMA7A, SLC25A25, SRF, TBC1D2B, TNFRSF10B, TRIM14, ULK4, VHL, ZNF76, ZSCAN9

Column: 12964_2024_1953_MOESM1_ESM.pdf-36-MIR3142HG
Genes (32): ANGPTL1, C3, CCL2, CSF2, CTSS, CXCL1, CXCL10, CXCL11, CXCL2, CXCL8, EHF, GPR75, HSD11B1, IFI27, IFI44L, IL6, IL7R, LMO2, MMP13, MRPS24, NCF4, NFKBIZ, OAS2, OLR1, PTGS2, RSAD2, SERPINA10, SERPINA6, TNF, TNFAIP3, TNFRSF9, UPK2

Column: 12964_2024_1953_MOESM1_ESM.pdf-37-ANGPT4
Genes (32): ASB2, BDKRB2, BRINP2, C8orf74, CH25H, CKMT2, CXCL6, DHH, GLIS3, IFI6, IFIH1, IFIT1, IL4I1, KYNU, LAMP3, MEFV, MX1, MX2, MYO7A, NOTCH2NLB, OAS1, PCDHGA2, PDZD2, SHOC1, SLC16A6, SOD2, TCIM, TMPPE, TRANK1, XAF1, ZNF677, ZNF750

Column: 12964_2024_1953_MOESM1_ESM.pdf-38-TAL1
Genes (27): ABCA1, ARL17B, DOCK4, ELF3, EPSTI1, ITGAM, LOC122539214, LOC124904411, LTB, MAD1L1, MYCN, MYCT1, NEURL3, NR2E1, OAS3, PCDHB12, PCDHGA7, RNF152, RP1L1, SAMD9L, SLC35G6, SPDYE6, SYDE2, TAC1, WDR17, WNT10A, ZC3H12A

Column: 12964_2024_1953_MOESM1_ESM.pdf-39-CLEC4F
Genes (28): AMTN, ARR3, BDKRB1, CECR2, CMPK2, COL8A1, CYP1B1, DTX3L, EBI3, EREG, GBP4, H2BC4, IFI44, IL1B, IL33, NBEAL1, NPIPB13, PLPP3, PLSCR1, POLR2J3, PRC1, SAMD9, STAT1, THSD7A, TMPRSS2, TRIM22, TSSK4, XKR3

Column: 12964_2024_1953_MOESM1_ESM.pdf-40-PARP14
Genes (27): ATP10A, BIRC3, CLDN1, COXFA4L3, CTXND1, DDX60, ERICH6B, GCA, GFOD1, HELZ2, HERC6, IFIT3, IFITM1, IL32, INHBA, IRF9, ISG15, LCN2, NAV3, NCOA7, NPM2, NR3C2, PRKAG1, SPN, STAC3, TNFSF15, ZNF573

Column: 12964_2024_1953_MOESM1_ESM.pdf-41-GOLGA6L10
Genes (32): ADAMTS9, ALKBH8, ATP11A, C12orf56, C1S, CCDC71L, CEMIP, DRC2, EIF2AK2, ESM1, GBP1, IFIT2, ITGA2, LAMC2, LIF, NAB1, NFKBIA, NKX1-2, PLA2G4A, PNPT1, POLK, PRDM10, SCGB2B2, SERPINE2, SLC39A14, SLFN5, TAF4B, TET2, TLR3, TNC, TRIO, XYLT1

Column: 12964_2024_1953_MOESM1_ESM.pdf-42-CDH26
Genes (32): AFAP1, ALPK3, APOL6, B3GNT5, C1QTNF1, CD247, CFB, COL12A1, DDX60L, DIXDC1, EIF4A1, FAM167A, GABRA2, GRIN2A, GRPR, HOXA9, IL13RA2, IRAK2, NIPAL1, PARP9, POU2F2, PRUNE2, RAPGEF2, RBP5, SETD1B, SORBS1, SUSD6, TMEM213, TRAPPC10, USP18, VCAN, ZNF582

Column: 12964_2024_1953_MOESM1_ESM.pdf-43-TET3
Genes (30): ABCA10, ABCG1, ADAR, ADGRF3, AMOTL2, ATG2B, CDH3, CNTNAP3C, ESRP1, FGF2, GBP3, GNGT1, HERC5, LIN54, MBLAC2, MSC, NAMPT, NLRP9, NOSTRIN, NPR1, PAPPA, PRKCE, PTPRK, RGPD8, SAMHD1, SERPINB8, SP110, USP43, ZCCHC2, ZNF484

Column: 12964_2024_1953_MOESM1_ESM.pdf-44-MICAL3
Genes (31): ADAMTS2, FEZ1, FZD5, GFI1B, GLI3, HIVEP1, IFI16, IGF2R, IKBKE, IRF7, KIAA1217, KLF5, KPNA5, LRATD2, MCC, MTF1, NFE2L3, NOTCH1, PBRM1, PMAIP1, RALGAPA1, RNF213, SETD7, SIRPB1, TFAP2C, TLE4, TMEM154, TRIM25, TRIM56, TRPA1, ZNF462

Column: 12964_2024_1953_MOESM1_ESM.pdf-45-SATB2
Genes (33): ABL2, AGO4, ALPK1, ANKRD33B, APCDD1L, ASAP1, CDKN2B, CEACAM1, COL4A1, DNER, DSP, EP400, HERC2, LAP3, LDLRAD3, MAP3K8, NANOS3, NFATC2, PNPLA3, RTP4, RUNX2, SHOX2, SLC2A14, SLC43A2, SP100, SSH1, STAT2, TANC1, TFPI2, TFRC, TLDC2, TNFAIP2, WNT10B

Column: 12964_2024_1953_MOESM1_ESM.pdf-46-GPRC5B
Genes (31): B4GALT1, BRD4, CFAP298-TCP10L, CYP26B1, DHX58, FLT1, GCNA, GPR61, HMGA2, IGLON5, KLHDC7B, LHX1, LIN52, MYO1B, NEK1, PDP2, PI3, PODXL, PPFIA1, SDC4, SIX4, STARD9, STOX2, THSD4, TNRC6C, WWC1, ZFP36L1, ZNF516, ZNF609, ZNF682, ZSCAN30

Column: 12964_2024_1953_MOESM1_ESM.pdf-47-SALL4
Genes (36): ABHD18, ACO1, ANK2, ANKFY1, ANKRD42, ARID1B, BCOR, C1R, CHD2, COL5A2, CORO2A, CYP39A1, ELOVL7, F3, FOXO3B, GPR135, HS3ST3A1, IER3, LARP1, NCOA6, NKX3-1, NPIPB3, NUAK1, PARP12, PDE10A, PLD1, PPM1E, RAI14, SEC16A, SYNJ2, TAF4, TCF20, TNS3, TRRAP, ZEB2, ZNF503

Column: 12964_2024_1953_MOESM1_ESM.pdf-48-SPEN
Genes (32): ALMS1, ARHGAP32, BLTP3A, BRD1, C1RL, CD3D, CREBBP, CSGALNACT1, DUSP10, FRMPD3, GIMAP2, GK, HEY1, INCENP, KANSL1L, KIF13A, LRRFIP1, MARK1, NKD1, NR6A1, PIK3CD, PPM1K, RFTN1, RSKR, SHISA2, SLC22A15, SMAD3, SNX14, SPTBN1, TRAF3, USP45, ZNF124

Column: 12964_2024_1953_MOESM1_ESM.pdf-49-SETD5
Genes (38): ABHD17C, ARHGEF4, BRPF3, CASP8, CDH2, CTSC, CYTH1, DNMT3B, FOXL2NB, GSE1, IGSF3, JARID2, KHDC4, MBD5, NEO1, NHSL1, NID1, NRROS, PAWR, PDE8A, PDGFC, PID1, PLAU, PRRG4, PWWP2A, RASA3, RNF145, RNF182, SLC7A1, SREK1IP1, STEAP1, TAP2, TBX3, TDRD7, TRIM52, ZC3HAV1, ZFP36L2, ZNFX1

Column: 12964_2024_1953_MOESM1_ESM.pdf-51-BCAR3
Genes (39): ABL1, ABTB2, ADCY9, AKR1B1, ARSK, BTBD9, CCDC136, CFLAR, COL5A1, DENND5A, EPHB2, FBXL13, FKBP14, FOXC1, GAPVD1, HCN3, HOXB3, KALRN, KIAA0753, KIF26B, LAMA3, LAMC1, LRCH1, MAP2K3, MSX2, NIPA1, PCNT, PRRC2B, PSMD5, PTX3, RNF44, SH2B3, SOCS3, TNFRSF11A, TOB2, TRERF1, UBE2H, UBR4, URB1

Column: 12964_2024_1953_MOESM1_ESM.pdf-52-BMT2
Genes (35): ACACA, AMMECR1L, C14orf132, CASD1, CHERP, CNTNAP1, COL4A6, ENTPD4, FAM43A, FSTL1, HIC2, HTT, IFNGR1, IRGQ, ITPRIPL2, KATNIP, LRRK1, MIDN, NEK4, NUDT19, POM121C, PRICKLE2, RFC3, RRP1B, RUBCN, RYR2, SGPL1, SHISA5, SLC22A23, SNX27, TMEM170A, UBE3C, UNKL, ZFP92, ZSCAN29

Column: 12964_2024_1953_MOESM1_ESM.pdf-53-MASTL
Genes (38): ACVR1B, ADCY1, CACNA1G, CASK, CELSR2, CNNM4, COL1A1, CUL4A, EVA1A, FOXO1, INAVA, KIAA1549L, LRRC8D, NID2, NOTCH3, PHACTR4, PPARA, PTPRS, QSOX2, RAD52, SCD, SLC35E2B, SLC67A2, SMG7, SPRY4, STAT3, STK35, STK36, TNRC18, TSSK3, UMAD1, VAMP4, VEGFC, ZC3H4, ZNF469, ZNF546, ZXDC, ZZEF1

Column: 12964_2024_1953_MOESM1_ESM.pdf-54-ZNF75D
Genes (37): ALDH6A1, ARL17A, CCDC9B, CDHR1, CELSR3, CRAMP1, CRKL, CSF1, DNMT1, DUSP4, ERI1, EXOSC6, GALNT10, HIBADH, IKBKB, IQSEC1, ITCH, KSR1, MAST3, MCTP2, MEIS1, POLR3A, SCAF4, SH3PXD2B, SIX1, SLC25A37, SNX29, STXBP1, TNFRSF10B, TRIM8, UBE2G2, UBE4B, VAV2, VHL, ZNF765, ZNF789, ZYG11A

Column: 12964_2024_1953_MOESM1_ESM.pdf-55-ARHGEF11
Genes (40): ACTN1, ANAPC1, ANGEL1, ANKLE2, ANKRD11, BAHCC1, BAHD1, CCNYL1, CHFR, CLCN2, CMTR1, CTDSP2, CTTN, DCUN1D3, ETS2, FBXL20, FICD, GNE, ISOC1, LHX4, MLLT6, MTOR, NIFK, PACRGL, PIP4K2B, POLR1G, PTPN1, RBFOX2, SLC16A2, SLC25A51, SMAD7, SMARCC2, SNX19, STAT5B, TAPT1, TBC1D2B, THEMIS2, TUBGCP3, WDFY2, WHAMM

Column: 12964_2024_1953_MOESM1_ESM.pdf-56-TP53
Genes (39): ACIN1, ARHGAP35, BTN2A2, CCDC112, CDC42BPB, DCLRE1B, DGKD, DMBT1, EMC1, EXT1, FBXL14, FHOD3, FNBP1, FOXF1, H1-0, IFT74, IGF2BP2, IRF2BPL, ITGB3, ITPKB, KCTD5, MAVS, MEF2D, MLXIP, NCSTN, NINL, PHF21A, PIGG, RCAN3, RUNDC1, SMOC1, TAPBP, TCHP, TGIF1, TLNRD1, TPST1, TRIM69, WTAP, ZMYM5

Column: 12964_2024_1953_MOESM1_ESM.pdf-58-MIR3142HG
Genes (36): ANGPTL1, ASB2, C3, CCL2, CHRNB4, CNKSR1, CSF2, CTSS, CXCL1, CXCL11, CXCL2, CXCL8, EHF, GHRL, HSD11B1, IFI27, IFI44L, IFI6, IL4I1, IL6, IL7R, KYNU, LTB, MMP13, MRPS24, MYCT1, NFKBIZ, OAS1, OAS2, OLR1, SERPINA6, TNF, TRIML2, TTC29, UBQLNL, ZC3H12A

Column: 12964_2024_1953_MOESM1_ESM.pdf-59-AMY2B
Genes (25): ACOT6, AMTN, ANGPT4, BDKRB1, CH25H, CLEC20A, CLEC4F, COL8A1, CXCL6, ELF3, EVPL, IL32, LAMP3, LOC102724594, MEFV, MX1, PDE6A, PTGS2, RGS16, RSAD2, SLC39A5, SOD2, TCIM, TNFAIP3, TNFRSF9

Column: 12964_2024_1953_MOESM1_ESM.pdf-60-EPSTI1
Genes (28): BDKRB2, C1QTNF1, C1S, CCR7, COXFA4L3, EBI3, GABRR2, GDA, IFIT1, IFITM1, IL12RB1, IL1B, ISG15, KANK4, KBTBD13, LCN2, LRP2, MSC, MX2, NR2E1, PLA2G4C, RASGEF1A, SERHL2, SLC16A6, TLCD4-RWDD3, VN1R1, WNT10A, XAF1

Column: 12964_2024_1953_MOESM1_ESM.pdf-61-C1orf147
Genes (31): ABCG1, AKR1B1, ARHGAP40, CFB, CLDN1, FAM47E, FEZ1, GPHRA, HELZ2, HERC6, HTR6, IFI44, IFIH1, IKBKE, INSC, IRAK2, IRF7, LAMC2, NFKBIA, NKX3-2, OAS3, PKNOX2, PLPP3, RBFOX3, SERPINE2, ST6GAL2, ST8SIA5, TMPRSS2, TRIM22, WNT10B, XKR3

Column: 12964_2024_1953_MOESM1_ESM.pdf-62-STEAP1
Genes (31): ACO1, AIPL1, ALX3, APCDD1L, C1R, CDC42EP5, CECR2, CMPK2, DLL4, DUSP10, EFNA1, FAM167A, GNGT1, IER3, IFI35, IFIT3, IGFL3, KCNN3, LEAP2, MAP3K8, NCF2, PAX8, PLA2G4A, PLSCR1, SERPIND1, SLC2A6, SLC43A2, STAT1, TAC1, USP18, XDH

Column: 12964_2024_1953_MOESM1_ESM.pdf-63-TSPYL5
Genes (28): ABCA1, AKR1C1, AKR1C2, BDH1, CAMKMT, CTSC, DRD1, ENO4, G0S2, GAL, GMFG, IFITM3, KLHDC7B, LAP3, LIF, MARS2, NFE2L3, OASL, PI3, POU2F2, POU3F3, RELB, SERPINB8, SLC39A14, SLC7A2, SQOR, STAC2, TFPI2

Column: 12964_2024_1953_MOESM1_ESM.pdf-65-FAM86DP
Genes (34): ACSL5, ACTA2, AMIGO2, AMOTL2, ANXA8, APOL1, CD82, CDH3, CDK11B, COL16A1, COL4A1, CYP1B1, CYTH1, DNER, FOXD3, GOLGA7B, HAPLN3, HERC5, IL23A, INHBA, IRF9, MMP7, NTSR1, OR2T8, P2RY6, PCED1B, PLAU, PODXL, PSMB10, PSME2, RAB42, TMEM132A, TNFAIP2, TRIM16

Column: 12964_2024_1953_MOESM1_ESM.pdf-66-SP100
Genes (36): ANXA8L1, B4GALT1, BCL3, BEST1, CASP9, CDH2, CDKN2B, CHRNA10, EPHB2, FAM43A, FOXC2, GNAO1, KATNB1, L3MBTL4, MAP2K3, MCF2L2, MREG, MT1E, MT2A, MYH7B, NDUFAF4, PIK3CD, PRMT1, RNF121, RRS1, SALL4, SIK1, SLC8B1, SLPI, TFAP2C, TMEM156, TPST1, TRIM21, TRPA1, UBE2L6, VEPH1

Column: 12964_2024_1953_MOESM1_ESM.pdf-67-NAB1
Genes (33): ABCD1, ABCF2, ABTB2, ANPEP, ATP5MC1, CEP43, CLMB, COL1A1, DCPS, FLT1, FTH1, GNG11, HMGN3, ID1, INAVA, IRF1, KRT222, LPCAT3, MAD2L1BP, MIP, PARP12, PHF5A, PLD1, PSMB3, PSMB9, RTN4IP1, SHISA5, SIRPB1, TAPBPL, TFRC, TP53, TPM1, XXYLT1

Column: 12964_2024_1953_MOESM1_ESM.pdf-68-ATP5MF-PTCD1
Genes (39): ANGEL1, APOBEC3B, BID, C1QTNF2, CCDC159, CD40, CFLAR, CKMT1A, DCTPP1, EFHD2, EIF5AL1, EMG1, FASN, FJX1, GALNT10, H3-7, HYAL2, LRRC51, MCCC1, NCSTN, PDPN, PFDN2, PHF11, PMEPA1, PPIF, PSMA5, RPIA, SAMD4A, SCPEP1, SLA2, SLC16A2, SREBF1, TAP1, TSPAN14, ULK4, UTP25, VMA12, XYLB, ZNF771

Column: 12964_2024_1953_MOESM1_ESM.pdf-69-TLNRD1
Genes (35): ADAM19, AIMP2, ALG1, APOBEC3F, CD70, CDC26, CSGALNACT1, DUSP9, EEF2KMT, ETS2, FSAF1, FUOM, GATB, GDF9, GMPR, GTF2B, IFNGR1, MRPL27, MRTO4, NCOA5, NFKBIB, PDCD5, POLR2F, POLR3K, PSME1, RNF145, SAT1, SNX27, TK2, TLX3, TNFRSF12A, TRIM14, TSPAN9, UNKL, WTAP

Column: 12964_2024_1953_MOESM1_ESM.pdf-70-DHRS1
Genes (36): ADCK1, ADGRV1, AGTRAP, ANAPC13, CLPTM1L, CMTR1, FRMD8, FURIN, GMEB1, GRWD1, KCP, LSM1, MGST2, MLKL, MYD88, NFYC, NIF3L1, NREP, NUP62, PFDN6, PNP, POMT2, PRDX1, PSMB4, PSMB7, PSMB8, PSMG4, PTTG1, QPCT, RRP1, SATL1, TAPBP, TBC1D10A, TXNDC17, UBE2C, ZNF264

Column: 12964_2024_1953_MOESM1_ESM.pdf-71-NOP16
Genes (40): ACOT2, AEN, AKIRIN2, ALDH2, ATG7, CD47, CDC123, COTL1, CREM, CSTB, DGKG, DPP3, EBNA1BP2, EIF5A, FABP5, FLAD1, GPS2, HNRNPL, HOXC11, IL15RA, ISOC1, ITGB5, KCTD5, MRPL49, MTLN, NDUFAF5, NDUFS5, NME1, OAZ3, PRUNE1, PRUNE2, PSMB2, PTK7, RAB36, SDHC, SLC25A13, SLC35F6, SNRPA1, TRIM69, USB1

Column: 12964_2024_1953_MOESM1_ESM.pdf-72-SEPTIN7P14
Genes (38): ALYREF, ARIH2, BTG2, CDCA4, CDKN2A, COMMD3, COQ9, CPSF4, CTPS1, ESRRA, FANCD2, GALNT2, GTPBP2, HNRNPAB, LGMN, LY96, MLLT11, NHP2, NPLOC4, PRPS1, RABL2B, RMDN3, RPP30, RRP36, SENP3, SERPINH1, SLC68A1, SMIM12, SPOCD1, SRF, SUPV3L1, TEAD2, TFAP4, TIMMDC1, TMEM98, TRIM8, VAV2, ZKSCAN5

Column: 12964_2024_1953_MOESM1_ESM.pdf-73-TATDN1
Genes (41): AACS, ABHD17C, ARSI, CDC42SE1, CDK20, CHST12, CORO1A, CXCR5, DDX20, DHX37, DUSP14, EIF3K, FOXRED1, IFT46, ITPRIP, MARCKSL1, MRPL4, NDUFA6, NDUFB3, NDUFB9, NDUFS2, NHERF1, NUP85, PHB1, PIGV, PLEKHO2, POLR1H, PPA1, PRPF4, SDF2, SETDB1, SIRAL1, SRSF9, TALDO1, TMEM201, TMEM63A, TRIP4, TUBA1C, UBE2J2, VARS1, VHL

Column: 12964_2024_1953_MOESM1_ESM.pdf-74-DCLRE1B
Genes (37): AAGAB, AHSA1, CDCA8, CIAPIN1, CNTD1, COMT, COX5B, EED, ENTR1, FAHD1, FEN1, FZD2, GNA12, GSTO1, ILF2, JSRP1, LYSMD1, MAU2, MRPS11, MRPS15, MRPS7, NTN1, NUTF2, PARVA, PI4KB, PSMD3, QSOX2, RCC1, RGMB, RUVBL1, SCNM1, TCHP, TRAFD1, UBB, UBE2Z, UCK2, UNG

Column: 12964_2024_1953_MOESM1_ESM.pdf-75-TRAF3IP2
Genes (39): ACOT9, AP3B2, AP5S1, ATP5MJ, CENPO, CPNE2, CSK, CYREN, DAZAP1, DKC1, DNAJB12, EXOSC2, GABARAPL1, GGCT, GUCD1, HACL1, HNRNPA0, HSP90AB1, INTS10, KLF4, MAFG, MAT2A, MRPS23, NASP, NDUFA1, PHLDA2, PITPNA, PSPH, SHC1, SLC25A25, SLC25A5, SPCS1, SYT3, TMEM150A, TNFRSF10B, UTP3, WDR5, WDR70, XTBD1

Column: 12964_2024_1953_MOESM1_ESM.pdf-76-MCL1
Genes (18): BIN3, BTN2A1, DZANK1, EXOSC8, GATC, LRRC41, MRPL34, PA2G4, PIGS, PTCD3, QRSL1, RAB7A, SZRD1, TCP1, TMED4, UBE2L3, VPS45, VPS52
